Paper: PMC9053788
Gene lists read by software from the paper's tables and supplementary files (Rummagene). Names were converted to human gene symbols, whatever the organism studied; row order is not kept.

Column: pone.0266966.s016.xlsx-Sheet1-S10_Table_Pearson_correlation_coefficients_PCC_value_of_DElncRNA-DEmRNA_pairs_in_Module_1
Caption: PCC values of the DElncRNA-DEmRNA pairs in Modules1 and 2 are listed in the **S10**  Pearson correlation coefficients (PCC) value of DElncRNA-DEmRNA pairs in Module 1.(XLSX)  Click here for additional data file
Genes (289): TAFA5, SHH, MOGAT2, PXDC1, MPZL3, HCAR1, VAV3, GDF7, HGFAC, GPD1, SH2D5, ANGPTL8, PWWP2B, SLC6A9, NAV2, SLC7A11, LDLRAD1, SAMD10, LAD1, CC2D2A, MAT1A, RIPPLY3, MBL2, LRATD2, OSBP2, DNASE2, UPB1, DTX3, ICAM2, F7, INPP5D, SLC22A9, LYVE1, HNF1A, LIF, ADGRG3, TNFSF4, SLC6A12, KCTD15, KRTAP3-1, FAM3B, NMI, ANG, TMEM109, ANTXR1, PDE3A, IL27RA, IL1RN, BTN3A3, AMER1, NFE2, NAGS, CACNB4, MBOAT4, MTTP, PSMB8, GSTA1, PSMB10, HAVCR1, SLC38A5, SLC38A11, SSUH2, SNORC, ADH4, LCP1, ANXA2, SOX6, CYGB, CPN1, ATP9A, DGKK, HOXD1, AREG, SLC22A3, IKBKE, SOAT2, GRAMD1B, ERAP2, IRX3, SLC44A4, TRIM50, MYLK, PPP2R2C, PCYT1B, RIN3, SULT2A1, LARGE2, SLC22A7, INHA, B4GALNT4, ADH6, RHBDL2, APOBEC3C, LGALS2, ROM1, UNC93A, GPHA2, TBX4, SLC17A2, ACY3, C9orf152, JADE2, APOF, TNS4, LEAP2, COL16A1, AIFM3, AGPAT2, HNMT, BAAT, CRYBG2, SCNN1A, BHLHA15, ACSS1, PLPPR1, HS3ST5, NUGGC, CPB2, MPZ, GRAP, FAM171A1, SLCO2B1, KRT23, ENPP3, FRMPD2, CSGALNACT1, SMTNL2, TMPRSS3, TMEM121, S100A3, MMACHC, GPAM, CCDC88B, SULT1C2, MCC, DDR1, LAMA3, C20orf204, MYO10, SERPIND1, TBKBP1, SLC30A10, APOL6, PLAC8, RHOBTB1, EPO, UGT2B7, HEPACAM, ALDH8A1, PALMD, CYB561, DNAH17, CYP19A1, PDZK1, SLC5A11, SPOCK2, CLDN11, ENPP7, CPN2, PKP3, SLC37A2, POU2AF1, PPP1R3G, SLC2A2, XAF1, PTGFRN, ASB2, AP1M2, BDH1, PKLR, TMEM74B, RAB42, SERPINA7, SLC51B, TMC7, EPHA1, ISX, ITIH1, EREG, IFIT3, CIDEB, ASB4, GTF3C6, SCN1A, NOS3, ACSM2A, PIK3AP1, AOC3, CXCL8, TEAD2, UPK3A, SORBS3, SH3TC2, FUT6, ALPK2, PLCH2, FCGBP, MARVELD3, NECTIN4, TBC1D10C, SRRM3, CEMIP, PAK1, CYP8B1, SOWAHA, DRC7, C8A, MAB21L3, TSPAN1, MPZL2, NR1H4, ARSI, SLC18B1, KYNU, CCDC154, AKR1D1, MAPK13, SORBS2, MAOA, PPARGC1B, TRIM22, MLKL, GGT1, ART4, C6orf132, C4BPB, SLC5A9, TAT, RINL, KLHDC7A, MAB21L4, ABCC2, AGXT, OAS1, MPV17L, UGT2B4, KCNJ10, APOL3, INHBE, NEU4, DDC, CPLX2, BAIAP2L2, EFNA2, ELF5, ST6GAL1, PTP4A1, PKD1L2, CYP4F3, PTCHD4, MAPK3, UNC5CL, ITGA10, ODAM, GCNT3, SGK2, INHBC, TUBB1, ZNF385C, ACSL5, CELSR1, CLDN2, GCKR, PIPOX, GSAP, SLC6A4, HSD17B2, SECTM1, SLC2A9, GDPD3, CD9, HKDC1, ADAT2, HUNK, SLC7A9, LY6D, APOL1, UGT2B10, HSD3B7, KRT80, BTBD16, ADM2, MEX3A, CHADL, XPNPEP2, FXYD2, NUAK1, LRRC27, ACSM2B

Column: pone.0266966.s014.docx-0-mRNA_symbol
Caption: S2–S7 Tables, respectively. 382 DEmRNAs and 60 DElncRNAs were common for all three inhibitors (**S8**)  Top 50 significant up- and downregulated DEmRNAs in BET inhibitor-treated HepG2 cells in common.(DOCX)  Click here for additional data file
Genes (86): C8A, SLC17A2, FOS, SLIT2, ITIH1, APOL3, DNAH17, MAP1A, CLDN2, DHRS2, DOP1B, VWA5B2, DACT3, AKR1D1, ITGA10, LY6D, LGALS2, TMEM74B, SLC35F1, EPO, CYP7B1, INHBE, CYP8B1, KCNC3, TENT5C, ALDH8A1, MAB21L4, DPYSL3, ABCA3, TXNIP, TSPAN1, PSMB10, TBX4, TMEM175, TMPRSS3, KRTAP3-1, PLIN5, KIAA0513, NR1H4, GGT1, ARRDC4, SLFN5, FAM171B, G6PD, FRMPD2, PPP2R2C, NFE2, YPEL1, GRAP, PCYT1B, SECTM1, AIFM3, POU2AF1, ABCA5, RHBDL2, CAPN5, EFNB2, SMPD3, INHA, TRIM50, ZNF117, RIPPLY3, ZC3H10, SRRM3, CCDC154, EFR3B, ZNF837, LCP1, DRC7, ABLIM2, SESN3, ZC3H6, TRIM22, HAP1, IL1RN, PAG1, UNC93A, IDUA, NAGS, MAB21L3, PLCH2, GDPD3, INA, DSEL, HAVCR1, TAT

Column: pone.0266966.s012.docx-0-mRNA_symbol
Caption: Top 50 significant up- and downregulated DEmRNAs in ABBV-075-treated HepG2 cells.(DOCX)  Click here for additional data file
Genes (81): KIAA0513, CYP7B1, PDE3A, NFE2, AGXT, LEAP2, SLC35F1, TBX4, UNC93A, PCYT1B, SRRM3, ABLIM2, PDPK1, KRTAP3-1, TMPRSS3, SMPD3, FYB1, TTBK1, CSMD1, FOXP2, TAT, CCDC154, SLFN5, HAP1, ENG, CLDN2, SLC38A11, TENT5B, RIMS4, DACT3, PPP2R2C, RAB6B, TMEM229B, TSPAN32, TANC2, PPM1J, GRAMD1B, LY6D, SLC25A2, TEX14, FRMPD2, PRKCH, DPYSL3, NR1H4, TLL2, MSI1, TXNIP, C9orf152, REDIC1, TRIM22, MAFA, SIPA1L2, SLC22A11, ARL4AP5, HAVCR1, LAT2, BCAS1, INHBE, UGT2B4, CYP8B1, TMEM74B, VWA5B2, MAP1A, EFR3B, CAPN5, PRKAR2B, CRISPLD2, FAM171B, NPIPA5, TENT5C, FAM181A, FUT6, RHOJ, PLIN5, SLC17A2, SLIT2, TSC22D3, EFNB2, YPEL1, DNAAF3, PHOSPHO1

Column: pone.0266966.s010.docx-0-mRNA_symbol
Caption: Top 50 significant up- and downregulated DEmRNAs in OTX015-treated HepG2 cells.(DOCX)  Click here for additional data file
Genes (85): ASB4, NAGS, SMPD3, DRC7, NRGN, SNPH, SLC35F1, HS3ST5, LDLRAD1, IDUA, SLIT2, FAM171B, HCAR1, EFNB2, DHRS2, VWA5B2, RAB6B, SLC17A2, PDE3A, CTSS, NMI, ALOX5AP, PPM1J, CLDN2, XAF1, CYP8B1, TBX4, UNC93A, LCN15, LCP1, GPC5, LYVE1, ARC, AGXT, DACT3, TRIM22, PLIN5, FOS, INA, PDIA2, GSTA1, EPO, S100A9, DPYSL3, UNC5CL, ADGRB2, EFR3B, ABLIM2, RAMP2, NR1H4, THEMIS2, LEAP2, MAB21L4, KRTAP3-1, ARMH4, TRIM50, SLFN5, CISH, SLC22A9, LY6D, TENT5C, ENPP7, TANC2, C9orf152, CYP7B1, SLA2, DEPTOR, RNASE4, YPEL1, CAPN5, RIPPLY3, MAP1A, TXNIP, RIMS4, MBOAT4, HAP1, NT5DC4, LFNG, GRAP, MAFA, MASP1, UPB1, KIAA0513, TMEM74B, PPP2R2C

Column: pone.0266966.s008.docx-0-mRNA_symbol
Caption: all BET inhibitor-treated cells, the up- and downregulated DEmRNAs and DElncRNAs are listed in **S2**  Top 50 significant up- and downregulated DEmRNAs in JQ1-treated HepG2 cells.(DOCX)  Click here for additional data file
Genes (80): VWA5B2, POU2AF1, EFNB2, DPYSL3, AIFM3, TENT5C, NFE2, TXNIP, PPP1R36, CYP8B1, LGALS2, PANX2, DACT3, SLIT2, TRIM50, SIPA1L2, ROS1, DNAH17, SLFN5, CRISPLD2, NPIPA5, RHBDL2, C11orf65, IDUA, ALDH8A1, TMEM74B, GGT1, DHRS2, RGS20, NR1H4, MAP1A, EFR3B, DRC7, HAVCR1, SLC17A2, LYRM9, EPO, TRIM22, PCYT1B, SLC35F1, SECTM1, TBX4, NAGS, ITIH1, GGT6, OMP, RARG, MAB21L3, PLIN5, FMNL3, UNC93A, RIPPLY3, HAP1, ITGA10, FAM171B, ETV7, TLL2, GDPD3, ADAM19, SMPD3, IGFBP6, MAB21L4, PDPK1, PLCH2, ABLIM2, RBBP8NL, C8A, PSTPIP1, ALOX5AP, CAPN5, S100A9, LY6D, KIAA0513, SEC14L5, TSPAN1, SLC25A2, CLDN2, GRAP, YPEL1, APOL3

Column: pone.0266966.s017.xlsx-Sheet1-S11_Table_Pearson_correlation_coefficients_PCC_value_of_DElncRNA-DEmRNA_pairs_in_Module_2
Caption: of the DElncRNA-DEmRNA pairs in Modules1 and 2 are listed in the S10 and **S11**  Pearson correlation coefficients (PCC) value of DElncRNA-DEmRNA pairs in Module 2.(XLSX)  Click here for additional data file
Genes (68): VWA5B2, SESN3, WDR47, LRCH4, PCYOX1L, G6PD, WASHC4, EFR3B, HEXIM1, DACT3, ABLIM2, ZFYVE1, ARRDC4, ABCA5, RFESD, NANOS1, CCN2, THEMIS2, SLC35F1, THAP8, FAM171B, DSEL, DOP1B, DHRS2, ZNF837, MYLIP, ZSWIM6, SERPINB9, DPYSL3, INA, TXNIP, ABCA3, BAIAP3, MTHFR, H2BC6, ZC3H10, KCNC3, FOS, ZC3H6, SLIT2, TMEM175, CAPN5, GADD45B, ZNF117, KCTD21, EFNB2, CNNM4, NPB, KIAA0513, PNPLA8, EGR1, PLIN5, MT2A, IDUA, PAG1, SLFN5, YPEL1, LFNG, TENT5C, CYP7B1, PDE6D, DNAJC28, TST, HAP1, MAP1A, USP53, CEP85L, SMPD3
